Paper: PMC11250262 (part 2 of 2)
Source: Rummagene, which extracts columns of genes from supplementary tables. Genes are given as human symbols even where the study used another organism, and not in the table's order.

Column: 41588_2024_1798_MOESM4_ESM.xlsx-ST34_DDR_gene_lists-Ruth_DDR
Genes (769): ABCC1 ABL1 ABRAXAS1 ACD ACTB ACTL6A ACTR1A ACTR5 ACTR8 AEN AHCYL1 ALKBH1 ALKBH2 ALKBH3 AMN1 ANAPC15 ANAPC2 ANKRD17 ANKRD28 ANKRD44 ANKRD52 APEX1 APEX2 APLF APTX AR ARID1A ARID1B ARID2 ARID3A ARID3B ARPC4 ASCC1 ASCC3 ASF1A ASF1B ASH2L ATAD5 ATF2 ATM ATP23 ATR ATRIP ATRX ATXN3 ATXN7L3 AUNIP BABAM1 BABAM2 BAG5 BAP1 BARD1 BAZ1A BAZ1B BBC3 BCAS2 BCL2 BCL2L1 BCL2L11 BCL3 BEND3 BIRC6 BLM BMP4 BMPR1B BMPR2 BOD1L1 BRCA1 BRCA2 BRCC3 BRD1 BRD4 BRD7 BRIP1 BRMS1 BRSK1 BTG2 CABIN1 CALM3 CAPZA1 CAPZB CBX1 CCAR1 CCNA1 CCNA2 CCNB1 CCNB2 CCNB3 CCNC CCND1 CCND2 CCND3 CCNE1 CCNF CCNH CCNO CD99 CDC25A CDC25B CDC25C CDC5L CDC6 CDCA5 CDIP1 CDK10 CDK12 CDK2 CDK2AP1 CDK4 CDK7 CDKN1A CDKN2A CDKN2D CDYL CELF1 CENPC CENPO CETN2 CHAF1A CHEK1 CHEK2 CHERP CHRAC1 CHTF18 CHTF8 CIB1 CIRBP CLASP2 CLK2 CLSPN CNOT1 CNOT10 CNOT2 CNOT3 CNOT7 COPS2 COPS3 COPS4 COPS5 COPS6 COPS7A COPS7B COPS8 CPEB4 CPSF4 CREB1 CRLF2 CRY1 CRY2 CSNK1D CSNK1E CSNK2A2 CTC1 CTNNBL1 CUL1 CUL3 CUL4A CUL4B CUL5 CWC27 CXXC1 CYREN DAXX DAZAP1 DBF4 DCLRE1A DCLRE1B DCLRE1C DCP2 DCPS DDB1 DDB2 DDIT4L DDX11 DDX42 DDX5 DEPTOR DHX35 DHX36 DHX9 DIDO1 DKC1 DLGAP5 DMAP1 DMC1 DNA2 DNAJC8 DNMT1 DNTT DNTTIP1 DONSON DOT1L DSCC1 DUT DYRK1A EBF3 EID3 EIF4E EIF4EBP1 ELAVL1 ELL ELOA ELOB ELOC EME1 EME2 ENDOV ENY2 EP300 EPC1 ERCC1 ERCC2 ERCC3 ERCC4 ERCC5 ERCC6 ERCC6L2 ERCC8 EREG ESCO1 ESCO2 ESR1 ETAA1 ETS1 EXO1 EXO5 EYA1 EYA3 FAAP100 FAAP20 FAAP24 FAN1 FANCA FANCB FANCC FANCD2 FANCE FANCF FANCG FANCI FANCL FANCM FBH1 FBXW7 FEN1 FIGNL1 FKBPL FLCN FOXM1 FOXN3 FXR1 FZR1 GADD45A GADD45G GAR1 GATAD1 GATAD2A GEN1 GET3 GJA1 GMFB GNAS GPATCH1 GPS1 GRB2 GSPT1 GTF2F1 GTF2H1 GTF2H2 GTF2H3 GTF2H4 GTF2H5 H1-2 H1-5 H2AX H2AZ1 HAUS3 HAUS5 HELB HELQ HEMK2 HERC2 HES1 HFM1 HINFP HIRA HLA-DQA1 HLTF HMCES HMGB1 HMGB2 HNRNPU HRAS HROB HSF1 HSP90AB1 HSPA8 HUS1 HUS1B HUWE1 IDH1 IGF1 IGFBP1 IGHMBP2 IL3RA ING4 INO80 INO80B IP6K3 JMJD6 KANSL2 KANSL3 KAT2A KAT5 KDM1A KDM5A KDM8 KIF18A KIF4A KLF10 KMT2D KPNA2 LCMT1 LEO1 LIG1 LIG3 LIG4 LRRK2 LRWD1 MAD2L2 MAP2K2 MAP2K7 MAPK1 MAPK14 MAU2 MBD4 MCM10 MCM6 MCM8 MCM9 MCPH1 MCRS1 MDC1 MDM2 MDM4 MED1 MEN1 METAP2 MGMT MLH1 MLH3 MMS19 MMS22L MNAT1 MND1 MORF4L1 MPG MPHOSPH8 MPLKIP MRE11 MRPL40 MSH2 MSH3 MSH4 MSH5 MSH6 MSL1 MTA2 MTOR MUS81 MUTYH MVP MYBBP1A NAA50 NABP1 NABP2 NACC2 NAE1 NAMPT NAP1L4 NASP NBN NCAPD2 NCAPD3 NCAPG NCAPG2 NEIL1 NEIL2 NEIL3 NEK2 NFATC2IP NFKBIA NFRKB NHEJ1 NHP2 NLRP11 NONO NOP10 NPHP1 NPLOC4 NPM1 NSD1 NSMCE1 NSMCE2 NSMCE3 NSMCE4A NTHL1 NUDT1 NUDT15 NUDT18 OGG1 OLA1 OPA1 ORC2 ORC6 OTUB1 PAGR1 PALB2 PARG PARL PARP1 PARP2 PARP3 PARP4 PARPBP PAXIP1 PAXX PBRM1 PCBP1 PCGF1 PCNA PDCD10 PDS5A PDS5B PER1 PER2 PER3 PFN1 PIAS1 PIAS2 PIAS3 PIAS4 PIF1 PIH1D1 PINX1 PITPNM1 PIWIL1 PLK3 PLRG1 PMS1 PMS2 PNKP POLA1 POLA2 POLB POLD1 POLD2 POLD3 POLD4 POLE POLE2 POLE3 POLE4 POLG POLG2 POLH POLI POLK POLL POLM POLN POLQ POLR2A POLR2B POLR2C POLR2D POLR2E POLR2F POLR2G POLR2H POLR2I POLR2J POLR2K POLR2L POT1 PPARG PPIE PPIL1 PPP1CA PPP1CC PPP2CA PPP4C PPP4R1 PPP4R2 PPP4R3B PPP4R4 PPP5C PPP6C PPP6R1 PPP6R2 PPP6R3 PRIM1 PRIMPOL PRKDC PRPF19 PRPF39 PSMB6 PSME3 PTBP1 PTEN PUF60 RAD1 RAD17 RAD18 RAD21 RAD23A RAD23B RAD50 RAD51 RAD51AP1 RAD51B RAD51C RAD51D RAD52 RAD54B RAD54L RAD9A RAD9B RADX RASSF7 RB1 RBBP8 RBM38 RBX1 RDM1 RECQL RECQL4 RECQL5 REV1 REV3L RFC1 RFC2 RFC3 RFC4 RFC5 RFWD3 RHNO1 RIF1 RMI1 RMI2 RNASEH2A RNASEH2B RNASEH2C RNF111 RNF113A RNF168 RNF169 RNF4 RNF8 RNMT RPA1 RPA2 RPA3 RPA4 RPAIN RPRD1B RPRD2 RPS27L RPS6KA6 RREB1 RRM1 RRM2 RRM2B RTEL1 RTF2 RUNX1 RUVBL1 RUVBL2 SAMHD1 SART1 SCNM1 SDCBP SETD2 SETDB1 SETMAR SETX SF3A2 SFR1 SGO1 SHLD1 SHLD2 SHLD3 SHPRH SIN3B SIRT1 SIRT6 SLBP SLC25A6 SLFN11 SLMAP SLX1A SLX1B SLX4 SMAD4 SMARCA2 SMARCA4 SMARCA5 SMARCAD1 SMARCAL1 SMARCB1 SMARCC1 SMARCC2 SMARCD1 SMARCE1 SMC1A SMC1B SMC2 SMC3 SMC4 SMC5 SMC6 SMG6 SMG7 SMUG1 SNAI2 SNRNP40 SNRPA SNRPB2 SOD1 SOD2 SOX4 SOX9 SPO11 SPRTN SPRY4 SRCAP SRPK1 SRSF11 SRSF12 SRSF6 STAG1 STAG2 STAG3 STN1 STOML2 SUMO2 SUMO3 SUMO4 SUPT3H SUPT7L SUZ12 SWI5 SWSAP1 TADA1 TADA2B TADA3 TAF11 TAF13 TAF3 TAOK1 TAOK2 TCEA1 TDG TDP1 TDP2 TELO2 TEN1 TENT4A TEP1 TERF1 TERF2 TERF2IP TERT TFDP1 TFPT TGFBR2 THAP7 THOC1 THOC6 THRAP3 TICRR TIMELESS TINF2 TIPIN TIPRL TLK2 TNKS TNP1 TONSL TOP1 TOP2A TOP2B TOP3A TOP3B TOPBP1 TP53 TP53BP1 TP63 TP73 TRA2B TRAIP TREX1 TREX2 TRIM28 TRIM33 TRIM35 TRIM37 TRIP12 TRIP13 TSC1 TSC2 TTI1 TTI2 TTK TYMS UBA1 UBA2 UBB UBC UBD UBE2A UBE2B UBE2C UBE2N UBE2NL UBE2T UBE2V1 UBE2V2 UBR5 UIMC1 UNG UPF1 USP1 USP37 USP7 USP9X UVRAG UVSSA VCP WDHD1 WDR48 WDR83 WEE1 WRAP53 WRN WT1 WWOX XAB2 XPA XPC XRCC1 XRCC2 XRCC3 XRCC4 XRCC5 XRCC6 XRN1 YBX1 YBX3 YWHAB YWHAE YWHAG ZFYVE19 ZNF207 ZNF451 ZNHIT1 ZRANB3 ZSWIM7 ZWINT

Column: 41588_2024_1798_MOESM4_ESM.xlsx-ST34_DDR_gene_lists-GO_DNA_Repair
Genes (542): ABL1 ABRAXAS1 ACTL6A ACTR2 ACTR5 ACTR8 ADPRS ALKBH1 ALKBH2 ALKBH3 ALKBH5 ANKLE1 AP5S1 AP5Z1 APBB1 APEX1 APEX2 APLF APTX AQR ASCC1 ASCC2 ASCC3 ASF1A ASTE1 ATM ATP23 ATR ATRIP ATRX ATXN3 AUNIP AXIN2 BABAM1 BABAM2 BACH1 BARD1 BCCIP BIVM BLM BOD1L1 BRCA1 BRCA2 BRCC3 BRIP1 BTG2 C14orf39 CBX8 CCNH CDC14B CDC45 CDC5L CDC7 CDCA5 CDK1 CDK2 CDK7 CDK9 CDKN2D CEBPG CEP164 CETN1 CETN2 CGAS CHAF1A CHAF1B CHD1L CHEK1 CHEK2 CHRNA4 CIB1 CINP CLSPN CNOT12 COPS2 COPS3 COPS4 COPS5 COPS6 COPS7A COPS7B COPS8 CSNK1E CUL4A CUL4B CYREN DCLRE1A DCLRE1B DCLRE1C DDB1 DDB2 DDX1 DDX11 DEK DHX9 DMAP1 DMC1 DNA2 DNTT DTL DTX3L EEPD1 EGFR EID3 EME1 EME2 EMSY ENDOV EP300 EPC2 ERCC1 ERCC2 ERCC3 ERCC4 ERCC5 ERCC6 ERCC6L2 ERCC8 ESCO2 ETAA1 EXD2 EXO1 EXO5 EYA1 EYA2 EYA3 EYA4 FAAP100 FAAP20 FAAP24 FAM168A FAN1 FANCA FANCB FANCC FANCD2 FANCE FANCF FANCG FANCI FANCL FANCM FBH1 FBXO6 FEN1 FGF10 FH FIGN FIGNL1 FIGNL2 FMN2 FOXM1 FTO FUS FZR1 GADD45A GEN1 GGN GINS2 GINS4 GPS1 GTF2H1 GTF2H2 GTF2H2C GTF2H2C_2 GTF2H3 GTF2H4 GTF2H5 H2AC25 H2AX H3-4 H4C1 H4C11 H4C12 H4C13 H4C14 H4C15 H4C16 H4C2 H4C3 H4C4 H4C5 H4C6 H4C8 H4C9 HDAC10 HELB HELQ HERC2 HINFP HMGA1 HMGA2 HMGB1 HMGB2 HMGN1 HSF1 HUS1 HUS1B HUWE1 IGHMBP2 INIP INO80 INO80B INO80C INO80D INO80E INTS3 ISG15 ISY1 JMY KASH5 KAT5 KDM1A KDM2A KDM4D KIF22 KIN KLHL15 LIG1 LIG3 LIG4 MAD2L2 MAGEF1 MARF1 MBD4 MC1R MCM2 MCM3 MCM4 MCM5 MCM6 MCM7 MCM8 MCM9 MCMDC2 MCRS1 MDC1 MEIOB MEIOC MEN1 MGME1 MGMT MLH1 MLH3 MMS19 MMS22L MNAT1 MORF4L1 MORF4L2 MPG MRE11 MRNIP MSH2 MSH3 MSH4 MSH5 MSH6 MTA1 MUS81 MUTYH NABP1 NABP2 NBN NEIL1 NEIL2 NEIL3 NFRKB NHEJ1 NIPBL NONO NOP53 NPAS2 NPLOC4 NPM1 NSD2 NSMCE1 NSMCE2 NSMCE3 NSMCE4A NTHL1 NUCKS1 NUDT1 NUDT16 NUDT16L1 OGG1 OTUB1 PAGR1 PALB2 PARG PARK7 PARP1 PARP10 PARP2 PARP3 PARP4 PARP9 PARPBP PAXIP1 PAXX PCLAF PCNA PDS5A PDS5B PIAS4 PIF1 PML PMS1 PMS2 PNKP POLA1 POLB POLD1 POLD2 POLD3 POLD4 POLE POLE2 POLG POLG2 POLH POLI POLK POLL POLM POLN POLQ POLR2A POLR2B POLR2C POLR2D POLR2E POLR2F POLR2G POLR2H POLR2I POLR2J POLR2K POLR2L PPIE PPP4C PPP4R2 PPP5C PRDM9 PRIMPOL PRKCG PRKDC PRMT6 PRPF19 PSMD14 PSME4 PTTG1 RAD1 RAD17 RAD18 RAD21 RAD21L1 RAD23A RAD23B RAD50 RAD51 RAD51AP1 RAD51B RAD51C RAD51D RAD52 RAD54B RAD54L RAD9A RAD9B RADX RBBP8 RBM17 RBX1 RCHY1 REC8 RECQL RECQL4 RECQL5 REV1 REV3L REXO4 RFC1 RFC2 RFC3 RFC4 RFC5 RFWD3 RHNO1 RIF1 RMI1 RMI2 RNASEH2A RNF111 RNF113A RNF138 RNF168 RNF169 RNF8 RPA1 RPA2 RPA3 RPA4 RPAIN RPS27A RPS3 RRM2B RTEL1 RUVBL1 RUVBL2 SAMHD1 SETD2 SETMAR SETX SFPQ SFR1 SHLD1 SHLD2 SHLD3 SHPRH SIRT1 SIRT6 SLC30A9 SLF1 SLF2 SLX1A SLX1B SLX4 SMARCAD1 SMARCAL1 SMC1A SMC3 SMC5 SMC6 SMCHD1 SMG1 SMUG1 SPATA22 SPIDR SPIRE1 SPIRE2 SPO11 SPRTN SSRP1 STN1 STUB1 SUMO1 SUPT16H SWI5 SWSAP1 SYCP1 TAOK1 TAOK3 TCEA1 TDG TDP1 TDP2 TENT4A TERF2 TERF2IP TEX12 TEX15 TFIP11 TFPT TICRR TIGAR TIMELESS TMEM161A TNP1 TONSL TOPBP1 TP53 TP53BP1 TP73 TREX1 TREX2 TRIM25 TRIM28 TRIP12 TRIP13 TRRAP TTC5 TWIST1 UBA52 UBB UBC UBE2A UBE2B UBE2D3 UBE2L6 UBE2N UBE2NL UBE2T UBE2U UBE2V1 UBE2V2 UBE2W UBQLN4 UBR5 UCHL5 UFD1 UHRF1 UIMC1 UNG UPF1 USP1 USP10 USP28 USP3 USP43 USP45 USP47 USP51 USP7 UVRAG UVSSA VCP WAS WDHD1 WDR33 WDR48 WDR70 WRAP53 WRN WRNIP1 XAB2 XPA XPC XRCC1 XRCC2 XRCC3 XRCC4 XRCC5 XRCC6 YY1 ZBTB1 ZBTB7A ZFYVE26 ZMPSTE24 ZNF365 ZNF830 ZRANB3 ZSWIM7

Column: 41588_2024_1798_MOESM4_ESM.xlsx-ST34_DDR_gene_lists-GO_Response_to_DNA_damage_stimulus
Genes (847): AATF ABL1 ABRAXAS1 ACD ACER2 ACKR3 ACTL6A ACTR2 ACTR5 ACTR8 ADPRS AEN AKT1 AKTIP ALKBH1 ALKBH2 ALKBH3 ALKBH5 ALKBH7 ALKBH8 ANKLE1 ANKRD1 AP5S1 AP5Z1 APBB1 APC APEX1 APEX2 APLF APTX AQR ARID3A ASCC1 ASCC2 ASCC3 ASF1A ASH2L ASTE1 ATAD5 ATF2 ATM ATMIN ATP23 ATR ATRIP ATRX ATXN3 AUNIP AURKA AXIN2 BABAM1 BABAM2 BACH1 BAD BAG6 BAK1 BARD1 BATF BAX BAZ1B BCCIP BCL2 BCL2A1 BCL2L1 BCL2L10 BCL2L11 BCL2L12 BCL2L2 BCL3 BCL6 BCLAF1 BID BIVM BLM BOD1L1 BOK BRAT1 BRCA1 BRCA2 BRCC3 BRD4 BRIP1 BRSK1 BTG2 C14orf39 CARM1 CASP2 CASP3 CASP9 CBL CBX1 CBX3 CBX5 CBX8 CCAR2 CCDC13 CCNB1 CCND1 CCNH CCNK CD44 CD74 CDC14B CDC25C CDC45 CDC5L CDC7 CDCA5 CDIP1 CDK1 CDK2 CDK3 CDK5RAP3 CDK7 CDK9 CDKN1A CDKN1B CDKN2AIP CDKN2D CEBPG CENPS CENPX CEP164 CEP63 CETN1 CETN2 CFAP410 CGAS CHAF1A CHAF1B CHCHD6 CHD1L CHEK1 CHEK2 CHRNA4 CIB1 CIDEB CINP CLOCK CLSPN CLU CNOT1 CNOT10 CNOT11 CNOT12 CNOT2 CNOT3 CNOT4 CNOT6 CNOT6L CNOT7 CNOT8 CNOT9 COPS2 COPS3 COPS4 COPS5 COPS6 COPS7A COPS7B COPS8 CRADD CRIP1 CRY1 CSNK1E CTC1 CTLA4 CUL4A CUL4B CXCL12 CYREN DCLRE1A DCLRE1B DCLRE1C DCPH1 DDB1 DDB2 DDIAS DDIT3 DDIT4 DDX1 DDX11 DDX39B DDX5 DEK DHX9 DMAP1 DMC1 DNA2 DNAJA1 DNTT DONSON DOT1L DTL DTX3L DYRK1A DYRK2 DYRK3 E2F1 E2F4 E2F7 E2F8 EEF1E1 EEPD1 EGFR EGLN3 EID3 EIF2AK4 ELL3 EME1 EME2 EMSY ENDOV EP300 EPC2 EPHA2 ERCC1 ERCC2 ERCC3 ERCC4 ERCC5 ERCC6 ERCC6L2 ERCC8 ESCO2 ETAA1 EXD2 EXO1 EXO5 EYA1 EYA2 EYA3 EYA4 FAAP100 FAAP20 FAAP24 FAM168A FAN1 FANCA FANCB FANCC FANCD2 FANCE FANCF FANCG FANCI FANCL FANCM FBH1 FBXO31 FBXO4 FBXO45 FBXO5 FBXO6 FEM1B FEN1 FGF10 FH FIGN FIGNL1 FIGNL2 FMN2 FMR1 FNIP2 FOXM1 FOXN3 FOXO1 FOXO4 FOXP1 FTO FUS FXR1 FXR2 FZR1 GADD45A GEN1 GGN GIGYF2 GINS2 GINS4 GML GNL1 GPS1 GRB2 GTF2H1 GTF2H2 GTF2H2C GTF2H2C_2 GTF2H3 GTF2H4 GTF2H5 GTSE1 H2AC25 H2AX H3-4 H4C1 H4C11 H4C12 H4C13 H4C14 H4C15 H4C2 H4C3 H4C4 H4C5 H4C6 H4C8 H4C9 HDAC10 HELB HELQ HERC2 HIC1 HINFP HIPK1 HIPK2 HMCES HMGA1 HMGA2 HMGB1 HMGB2 HMGN1 HMOX1 HNRNPK HPF1 HSF1 HTRA2 HUS1 HUS1B HUWE1 IER3 IFI16 IGHMBP2 IKBKE IKBKG IMMP2L ING2 ING4 INIP INO80 INO80B INO80C INO80D INO80E INTS3 INTS7 IRF3 IRF7 ISG15 ISY1 JMY KASH5 KAT5 KDM1A KDM2A KDM4D KIF22 KIN KLHL15 KMT5A LIG1 LIG3 LIG4 LYN MACROD1 MACROD2 MAD2L2 MAEL MAGEF1 MAP2K6 MAP3K20 MAPK1 MAPK12 MAPK14 MAPK15 MAPK3 MAPKAPK2 MAPT MARCHF7 MARF1 MASTL MBD4 MC1R MCL1 MCM10 MCM2 MCM3 MCM4 MCM5 MCM6 MCM7 MCM8 MCM9 MCMDC2 MCRS1 MCTS1 MDC1 MDM2 MDM4 MEIOB MEIOC MEN1 METTL3 MGME1 MGMT MICA MIF MLH1 MLH3 MMS19 MMS22L MNAT1 MNDA MOAP1 MORC2 MORF4L1 MORF4L2 MPG MRE11 MRNIP MRPS11 MRPS26 MRPS35 MRPS9 MSH2 MSH3 MSH4 MSH5 MSH6 MSX1 MTA1 MUC1 MUS81 MUTYH MYC MYO6 NABP1 NABP2 NACC2 NBN NCOA6 NDRG1 NEDD4 NEIL1 NEIL2 NEIL3 NEK1 NEK11 NEK4 NFATC2 NFATC4 NFRKB NHEJ1 NIPBL NKX3-1 NONO NOP53 NPAS2 NPLOC4 NPM1 NSD2 NSMCE1 NSMCE2 NSMCE3 NSMCE4A NTHL1 NUAK1 NUCKS1 NUDT1 NUDT16 NUDT16L1 NUPR1 NUPR2 OARD1 OGG1 OTUB1 PAGR1 PAK1 PALB2 PARG PARK7 PARP1 PARP10 PARP2 PARP3 PARP4 PARP9 PARPBP PAXIP1 PAXX PCBP4 PCLAF PCNA PDS5A PDS5B PEA15 PHF1 PHLDA3 PIAS4 PIDD1 PIERCE1 PIF1 PIK3R1 PLA2R1 PLAGL1 PLK1 PLK2 PLK3 PMAIP1 PML PMS1 PMS2 PNKP POLA1 POLB POLD1 POLD2 POLD3 POLD4 POLE POLE2 POLE3 POLG POLG2 POLH POLI POLK POLL POLM POLN POLQ POLR2A POLR2B POLR2C POLR2D POLR2E POLR2F POLR2G POLR2H POLR2I POLR2J POLR2K POLR2L PPIE PPM1D PPP1R10 PPP1R15A PPP4C PPP4R2 PPP5C PRDM9 PRIMPOL PRKCD PRKCG PRKDC PRMT1 PRMT6 PRPF19 PSEN1 PSMD10 PSMD14 PSME4 PTPN11 PTTG1 PTTG1IP PWWP3A PYCARD PYHIN1 RAD1 RAD17 RAD18 RAD21 RAD21L1 RAD23A RAD23B RAD50 RAD51 RAD51AP1 RAD51B RAD51C RAD51D RAD52 RAD54B RAD54L RAD9A RAD9B RADX RBBP5 RBBP6 RBBP8 RBL2 RBM17 RBM24 RBX1 RCHY1 REC8 RECQL RECQL4 RECQL5 REV1 REV3L REXO4 RFC1 RFC2 RFC3 RFC4 RFC5 RFWD3 RGCC RHNO1 RIF1 RINT1 RMI1 RMI2 RNASEH2A RNASEH2B RNF111 RNF113A RNF138 RNF168 RNF169 RNF8 RPA1 RPA2 RPA3 RPA4 RPAIN RPL26 RPS27A RPS27L RPS3 RPS6KA6 RRM2B RTEL1 RUVBL1 RUVBL2 SAMHD1 SESN2 SETD2 SETD7 SETMAR SETX SFN SFPQ SFR1 SFRP2 SGK1 SHISA5 SHLD1 SHLD2 SHLD3 SHPRH SIRT1 SIRT4 SIRT6 SKIL SLC30A9 SLF1 SLF2 SLFN11 SLX1A SLX1B SLX4 SMARCAD1 SMARCAL1 SMC1A SMC3 SMC5 SMC6 SMCHD1 SMG1 SMUG1 SMYD2 SNAI1 SNAI2 SNW1 SOX4 SP100 SPATA18 SPATA22 SPDYA SPIDR SPIRE1 SPIRE2 SPO11 SPRED1 SPRED2 SPRED3 SPRTN SSRP1 STK11 STK33 STN1 STUB1 STXBP4 SUMO1 SUPT16H SUSD6 SUV39H1 SWI5 SWSAP1 SYCP1 SYF2 TAF1 TAF9 TAF9B TANK TAOK1 TAOK2 TAOK3 TCEA1 TDG TDP1 TDP2 TENT4A TERF2 TERF2IP TEX12 TEX15 TFAP4 TFDP1 TFDP2 TFDP3 TFIP11 TFPT THOC1 THOC5 TICRR TIGAR TIMELESS TIPIN TIPRL TLK1 TLK2 TMEM109 TMEM161A TNF TNFRSF1A TNFRSF1B TNP1 TONSL TOP2A TOPBP1 TOPORS TP53 TP53BP1 TP63 TP73 TPT1 TRAF6 TREX1 TREX2 TRIAP1 TRIM25 TRIM28 TRIM32 TRIP12 TRIP13 TRRAP TTC5 TWIST1 UBA1 UBA52 UBA6 UBB UBC UBE2A UBE2B UBE2D3 UBE2E2 UBE2L6 UBE2N UBE2NL UBE2T UBE2U UBE2V1 UBE2V2 UBE2W UBQLN4 UBR5 UCHL5 UFD1 UHRF1 UIMC1 UNG UPF1 USP1 USP10 USP16 USP28 USP3 USP43 USP45 USP47 USP51 USP7 UVRAG UVSSA VAV3 VCP WAC WAS WDHD1 WDR33 WDR4 WDR48 WDR70 WDR76 WNT1 WRAP53 WRN WRNIP1 XAB2 XIAP XPA XPC XRCC1 XRCC2 XRCC3 XRCC4 XRCC5 XRCC6 YAP1 YJU2 YY1 ZBTB1 ZBTB18 ZBTB3 ZBTB38 ZBTB4 ZBTB40 ZBTB42 ZBTB47 ZBTB5 ZBTB7A ZC3H12A ZDHHC16 ZFYVE26 ZMAT3 ZMPSTE24 ZNF365 ZNF385A ZNF652 ZNF771 ZNF830 ZRANB3 ZSWIM7

Column: 41588_2024_1798_MOESM4_ESM.xlsx-ST34_DDR_gene_lists-Reactome_DNA_Repair
Genes (329): ABL1 ABRAXAS1 ACD ACTB ACTL6A ACTR5 ACTR8 ADPRS ALKBH2 ALKBH3 ALKBH5 APBB1 APEX1 AQR ASCC1 ASCC2 ASCC3 ATM ATR ATRIP BABAM1 BABAM2 BAP1 BARD1 BAZ1B BLM BRCA1 BRCA2 BRCC3 BRIP1 CCNA1 CCNA2 CCNH CDK2 CDK7 CENPS CENPX CETN2 CHD1L CHEK1 CHEK2 CLSPN COPS2 COPS3 COPS4 COPS5 COPS6 COPS7A COPS7B COPS8 CUL4A CUL4B DCLRE1A DCLRE1B DCLRE1C DDB1 DDB2 DNA2 DTL ELL EME1 EME2 EP300 ERCC1 ERCC2 ERCC3 ERCC4 ERCC5 ERCC6 ERCC8 EXO1 EYA1 EYA2 EYA3 EYA4 FAAP100 FAAP20 FAAP24 FAN1 FANCA FANCB FANCC FANCD2 FANCE FANCF FANCG FANCI FANCL FANCM FEN1 FTO GEN1 GPS1 GTF2H1 GTF2H2 GTF2H3 GTF2H4 GTF2H5 H2AB1 H2AC14 H2AC20 H2AC4 H2AC6 H2AC7 H2AC8 H2AJ H2AX H2AZ1 H2AZ2 H2BC1 H2BC10 H2BC11 H2BC12 H2BC12L H2BC13 H2BC14 H2BC15 H2BC17 H2BC21 H2BC26 H2BC3 H2BC4 H2BC5 H2BC6 H2BC7 H2BC8 H2BC9 H3-4 H4C1 H4C11 H4C12 H4C13 H4C14 H4C15 H4C2 H4C3 H4C4 H4C5 H4C6 H4C8 H4C9 HERC2 HMGN1 HUS1 INO80 INO80B INO80C INO80D INO80E ISG15 ISY1 KAT5 KDM4A KDM4B KPNA2 LIG1 LIG3 LIG4 MAD2L2 MAPK8 MBD4 MCRS1 MDC1 MGMT MLH1 MNAT1 MPG MRE11 MSH2 MSH3 MSH6 MUS81 MUTYH NBN NEIL1 NEIL2 NEIL3 NFRKB NHEJ1 NPLOC4 NSD2 NTHL1 OGG1 PALB2 PARG PARP1 PARP2 PAXIP1 PCLAF PCNA PIAS1 PIAS3 PIAS4 PMS2 PNKP POLB POLD1 POLD2 POLD3 POLD4 POLE POLE2 POLE3 POLE4 POLH POLI POLK POLL POLM POLN POLQ POLR2A POLR2B POLR2C POLR2D POLR2E POLR2F POLR2G POLR2H POLR2I POLR2J POLR2K POLR2L POT1 PPIE PPP4C PPP4R2 PPP5C PRKDC PRPF19 RAD1 RAD17 RAD18 RAD23A RAD23B RAD50 RAD51 RAD51AP1 RAD51B RAD51C RAD51D RAD52 RAD9A RAD9B RBBP8 RBX1 RCHY1 REV1 REV3L RFC1 RFC2 RFC3 RFC4 RFC5 RHNO1 RIF1 RMI1 RMI2 RNF111 RNF168 RNF4 RNF8 RPA1 RPA2 RPA3 RPS27A RTEL1 RUVBL1 SIRT6 SLX1A SLX1B SLX4 SMARCA5 SMUG1 SPIDR SPRTN SUMO1 SUMO2 SUMO3 TCEA1 TDG TDP1 TDP2 TERF1 TERF2 TERF2IP TFPT TIMELESS TINF2 TIPIN TOP3A TOPBP1 TP53 TP53BP1 TRIM25 UBA52 UBA7 UBB UBC UBE2B UBE2I UBE2L6 UBE2N UBE2T UBE2V2 UBXN1 UFD1 UIMC1 UNG USP1 USP10 USP43 USP45 USP7 UVSSA VCP WDR48 WRN XAB2 XPA XPC XRCC1 XRCC2 XRCC3 XRCC4 XRCC5 XRCC6 YY1 ZNF830
